Gene lists read by software from the paper's tables and supplementary files (Rummagene). Names were converted to human gene symbols, whatever the organism studied; row order is not kept.

Genes (297): ABCA13, ACOX2, ACSL1, ADCY3, ADGRG1, ADGRG3, ADGRG5, ADM, ADORA3, AIM2, ALPL, ANKRD22, ANKRD34B, ANLN, ANXA3, AP3B2, AQP9, ARG1, ASGR2, ASPH, ATP2C2, AURKB, AZU1, B4GALT5, BAMBI, BASP1, BCL6, BEND2, BEX1, BIRC5, BPI, BST1, BUB1, C1QA, C1QB, C1QC, C1orf21, C3AR1, CA4, CABP5, CACNA1E, CACNA2D3, CAMP, CAPN13, CAPN5, CARD16, CARD6, CASP5, CASS4, CC2D2B, CCN3, CCNA1, CCNA2, CCNB2, CCR3, CD160, CD163, CD177, CD274, CDC20, CDC25A, CDC45, CDCA2, CDCA5, CDH2, CDKN3, CEACAM1, CEACAM6, CEACAM8, CENPW, CEP55, CKAP2L, CKAP4, CLC, CLEC4D, CLEC5A, CNTNAP2, COL17A1, CR1, CRIP2, CRISPLD2, CST7, CTSG, CYB5R2, CYP1B1, CYSTM1, DDAH2, DDIAS, DEFA4, DGCR6, DLGAP5, DRAM1, DRC2, DSC1, DSC2, DYSF, ELANE, ELOVL4, ENPP3, ENPP5, EOMES, EPHX2, F5, FAM20A, FAM90A1, FCAR, FCER1A, FCER1G, FCGR1A, FCRL6, FFAR3, FGD4, FGFBP2, FOLR3, FOXM1, G0S2, GADD45A, GALNT14, GATA2, GPAT3, GPER1, GPR141, GPR68, GPR84, GRAMD1C, GYG1, GZMH, GZMK, H2BC17, H3C12, HAUS4, HDC, HJURP, HK3, HMMR, HP, IFI27, IFITM3, IL18R1, IL18RAP, IL1R1, IL27, IL5RA, IRAK3, ITGAM, KCNE1, KCNK5, KIF14, KIF1B, KIF20A, KIF4A, KIFC1, KLHL3, KLKB1, KLRB1, KLRC2, KLRD1, KLRF1, KREMEN1, KRT73, LCN2, LILRA5, LLGL2, LMNB1, LRG1, LRRN3, LTB4R, LTF, MANSC1, MAP3K20, MAPK14, MCEMP1, MGAM, MMP8, MMP9, MORN3, MPO, MS4A2, MS4A4A, MTARC1, MTF1, MUC1, MYBL1, MYBPH, NAIP, NECAB1, NELL2, NFIL3, NKX3-1, NLRC4, NMUR1, NQO2, NRCAM, NSG1, NSUN7, NT5DC2, NTSR1, OLAH, OLFM1, OLFM4, OLIG2, OLR1, OMG, OPLAH, OSCAR, OSM, OTOF, PBK, PCOLCE2, PDGFD, PDGFRB, PDZK1IP1, PFKFB2, PFKFB3, PGD, PGLYRP1, PIMREG, PIWIL4, PLA2G7, PLBD1, PLSCR1, PLVAP, PNPLA1, PPM1N, PRR5L, PRSS23, PRSS33, PRTN3, PSTPIP2, PTCH1, PTGDR, PTGDR2, PTGDS, PYGL, PYHIN1, QSOX1, RCVRN, RETN, RGL4, RNASE1, RNASE2, RNASE3, RRM2, RSPH9, S100A12, S1PR5, SAMD3, SEMA4A, SERINC2, SERPINB1, SIGLEC16, SIGLEC8, SIPA1L2, SKA1, SKAP1, SLC16A10, SLC1A3, SLC26A8, SLC2A3, SLC51A, SLPI, SMPD3, SOCS3, SORT1, SPNS3, SPP1, SQOR, ST14, ST6GALNAC3, STRADB, SYN2, TBC1D19, TC2N, TCN1, TCN2, TDRD9, TIFA, TK1, TLR5, TMEM119, TMIGD3, TMT1B, TNFRSF25, TOP2A, TPX2, TRIP13, TSHZ3, UBE2C, UPB1, VNN1, VPS9D1, ZDHHC19, ZMYND15, ZNF438, ZNF608, ZNF683, ZNF831
Column: mmc3.xlsx-Common_DEGs-Table_S2_Common_differentially_expressed_genes_between_the_RNA-Seq_cohort_and_the_microarray_cohort_only_genes_with_adjusted_P-value_0_05_log2FC_1; mmc3.xlsx-Common_DEGs-Unnamed_9

Genes (198): ACER3, ADAMTS3, ADARB2, ADGRE1, ADORA3, AJUBA, ALB, ALDH1A2, ALPL, ANKRD34A, ANOS1, APC2, APOC3, ASPRV1, ASTL, ATAD3B, ATP8B4, ATP9A, BAG3, BTBD17, C18orf32, C1orf167, CA12, CACNA1H, CACNG8, CASKIN1, CASP12, CCN3, CD177, CHMP4C, CLN3, COL9A2, CPB2, CPNE7, CSKMT, CTAGE15, CXCR3, CYP19A1, CYP2E1, CYP7B1, DDIAS, DHDH, DNAI2, DNAJB1, DZIP1, EMILIN2, ENGASE, ENTPD6, ENTPD7, EPB41L4B, EVPL, EYS, FAAH, FAM20A, FAM53A, FAM89A, FBF1, FBXL14, FGF22, GAL3ST4, GALNT14, GAS7, GPC2, GPR142, GPR25, GPR84, GPRC5C, GRB10, HAS1, HEPH, HGFAC, HHIPL1, HIC1, HS3ST3A1, HSPB1, HSPE1-MOB4, IDO2, IL1R1, IL1R2, IL22RA2, IL34, INO80B, JAG2, KCNJ14, KCNK12, KCNQ2, KCTD14, KIF7, KLF14, KLHL29, KRT77, KRT79, LRFN2, MAPK8IP1, MAST1, MC1R, MDK, MEDAG, MFSD6L, MGAM, MMP8, MS4A4A, MUC5AC, MXRA7, MYBPH, MYO10, MYO16, MYT1L, NCR3LG1, NECAB1, NEK6, NHERF1, NKD2, NLRC4, NMB, NOXO1, OLFM2, OLFM4, ORM1, OTOF, OTX1, PAK6, PASK, PCDHA10, PDGFC, PGM5, PIK3R6, PLB1, PLEKHG5, PNLDC1, PRDM16, PRDM8, PRLHR, PRR18, PRR7, RADIL, RASIP1, RBM11, RDM1, REM2, RETN, RGS12, RIMKLA, RIPK4, RNF227, RTN4R, RUFY4, SALL3, SAP30, SBK1, SCNN1D, SCUBE2, SERPINA1, SH3RF2, SHANK1, SIRPA, SLC13A3, SLC1A2, SLC29A2, SLC36A1, SLC44A4, SLC51A, SLC7A8, SMPDL3A, SNORC, SORT1, SOX13, SOX17, SSC5D, SSTR3, STARD10, TBX1, TCF7L2, TDRD9, TEKTIP1, TEX26, TIMM10, TIPE3, TMEM132A, TMEM171, TNFSF9, TNN, TRIM71, TRPM2, TSHZ3, TSPAN2, TTLL10, VWA5A, WNK2, ZDHHC19, ZNF223, ZNF365, ZNF469, ZNF517, ZNF653, ZNF821, ZNF837, ZSCAN10
Column: mmc5.xlsx-Table_S4-Table_S4_Differentially_expressed_genes_between_definitive_viral_DV_and_definitive_bacterial_DB_pneumonia_patients_in_blood_samples_adjusted_P-value_0_05

Paper: PMC11791257
